Paper: PMC8057695
Gene lists read by software from the paper's tables and supplementary files (Rummagene). Names were converted to human gene symbols, whatever the organism studied; row order is not kept.

Column: NIHMS1684392-supplement-6.csv--Table_S5_Kinase_and_transcriptome_changes_in_IR_and_reversed_by_NVP-2_or_BRD4i; NIHMS1684392-supplement-6.csv--Unnamed_5; NIHMS1684392-supplement-6.csv--Unnamed_9
Caption: activity was dependent on CDK9 were upregulated in IR MCL (Figures 3A and S3A; **Table S5**)
Genes (79): TBK1, TLK2, CSK, SGK3, NIM1K, PDPK1, PKN1, AKT2, SIK3, STK10, ZAP70, MASTL, MARK3, CDK4, CDK16, CHEK1, ERN1, CDK9, AKT1, CDK7, CDK2, CDK5, STK24, INSR, PRKDC, SNRK, STK4, CDK14, NEK11, MAP3K20, ATM, WNK1, ROCK2, FER, IKBKB, OXSR1, NEK7, STK3, ADCK5, PLK1, ULK3, ATR, KSR1, TLK1, NUAK2, MARK2, PASK, SMG1, CDK19, FRK, TEC, CHEK2, PTK2B, CDK1, MARK4, AURKA, NEK3, NEK9, ROCK1, NEK1, PAN3, MLKL, STK11, OBSCN, GSK3B, TYRO3, STK38, EPHB1, TAOK1, STK25, PAK2, BTK, SLK, BRAF, ILK, IRAK4, GSK3A, SRPK1, TP53RK

Column: NIHMS1684392-supplement-6.csv--Unnamed_13
Caption: activity was dependent on CDK9 were upregulated in IR MCL (Figures 3A and S3A; **Table S5**)
Genes (264): PIK3R6, HSPA6, TPPP, MSMO1, BCAN, ADCY3, SDCBP, L1CAM, ADAMDEC1, NECTIN1, APOE, RNF169, WDFY1, FGD4, HMCES, RASGRP3, MAP3K8, RASGRP4, BHLHE40, GNA15, SLC25A25, MIDEAS, ALDOC, SH2D3C, CD22, MYBPC2, RFFL, SRGAP2C, DUSP3, TSC1, TMPRSS6, GFI1, PPM1L, ZBTB10, GPR157, STON1, ATF3, TNS1, PHF3, CRY2, SLC2A3, RGS1, PALM, DDIT3, PGM3, PHF21A, SMOX, BCL2, SKAP1, TMEM255A, KPNA5, TENT5C, ITM2B, SLC29A4, KCNN1, KANK2, APOBEC3D, ST3GAL1, STAT5A, RIN3, TPSB2, EFNA1, NR4A1, ADM2, TJP3, CAT, SLC12A8, IL1RAP, FAAH2, ACSS2, GADD45B, SPIC, MAFF, NBR1, ANKRD37, PIK3IP1, KCNN3, MGAT3, CDC42EP4, ARL4C, S100A10, GPR153, KLHL24, CHRNA6, LACTB, INSIG1, MXD1, APOC1, ZNF292, LRRC25, NAT16, STAP2, SLC19A2, FGF11, NLGN2, LMTK3, ENPP2, PTPRF, LILRA4, STARD10, SEC61A2, NPC2, IGSF10, CCR7, HOMER3, MDM4, MYLIP, MT2A, COL1A1, IRAK2, ODAD3, UNC119, ABCG1, CAMSAP3, AKT3, EFNA3, ULBP2, ALPK1, PTPN3, EXT1, IL4I1, CREBRF, TIAM2, CHAC1, HERPUD1, TIPE1, HBE1, GRAMD4, PRXL2B, TIPARP, JPH3, CAMK2D, S100A4, P4HA1, AP1S3, HRC, EEIG2, ADA, TOX2, CELSR1, NR1D1, HILPDA, DENND4A, RAB20, GPR183, DKKL1, SCART1, CD48, ZBTB46, ABCA1, DMTN, GPI, CACNA1H, RLF, RGS9, TBC1D17, FOXN3, S100A3, ENO2, NOVA2, ERVV-2, ARHGEF25, PTPRS, TRPV3, FAS, RXRA, CRTC2, S100A13, NEK6, MTCL1, MBNL2, IGSF1, ANPEP, CD44, GEM, EEIG1, HHLA2, ANKRD44, TESK2, HLA-DQB2, SNAI1, CORO2A, CDKN1B, SLC12A4, FNBP1, AFF2, N4BP3, RAB3A, KLF6, GZMM, ITGB2, EPB41L4B, MFAP2, SPINT2, S1PR2, CFAP45, CACFD1, ABHD4, BCAS1, GDPD5, OTUD1, EFNA2, KLHL6, MT1X, TSPAN18, IRS2, PRDM1, TMEM120A, SERPINE2, JSRP1, TPSD1, NKAIN2, TUBGCP3, SPSB1, FAM194C, SARDH, PNRC1, FNIP1, CFLAR, RICTOR, ZSWIM4, CAMK1D, SRMS, CCNG1, CSNK1G3, ERO1B, FNDC11, ARFGAP1, PPP1R15A, ADSS1, TAMALIN, BIRC7, WDR81, SULF2, PIK3R5, PHACTR1, TCAF2, OLFML2A, FUT8, CTH, YPEL4, SRGAP2, NCF2, SGTB, ZNF165, RAB11FIP1, IGFBP4, SLC9A1, PTGS1, RHOF, SEMA6B, NUDT14, LGR4, EGLN1, PDE1B, PXK, TP63, YPEL2, SNX18, DENND3, TMEM154, DACT3, IGF2, PMF1

Column: NIHMS1684392-supplement-6.csv--Unnamed_34
Caption: activity was dependent on CDK9 were upregulated in IR MCL (Figures 3A and S3A; **Table S5**)
Genes (310): DPYSL2, PDIA2, GM2A, ANKRD37, TLE1, SERPINE2, ESYT1, RAB3D, KYNU, ELFN2, GDPD5, P4HA1, ENPP2, CRYBG3, ZNF217, GPRC5C, LHFPL2, RASGRP1, DEPP1, FAM78B, AIFM3, EVPL, RNGTT, KLHDC8B, EGR1, PTPRF, CDC14B, ZNF775, NDRG1, HOMER2, CRYM, RNF144A, SLC29A4, TSPAN9, ISYNA1, HHIPL1, RASGEF1B, CHRD, HCK, S100A1, LRP1, CST7, SCRN2, LDHA, CD7, SLA, IL24, APOC2, CRABP2, TMEM156, P2RX7, CCR2, SLC7A7, MTSS1, EPS8L2, RAC3, LILRA2, KCNK6, LDHAL6A, CLDN23, SIRT4, SLC39A9, ADRB2, ADAP1, CXCL16, GPM6A, TSPAN11, NATD1, GIMAP8, CHI3L2, LRRC32, LFNG, AFF3, UTS2R, CHL1, MXRA7, HSPG2, TSPAN2, CEACAM1, TEAD2, RNF144B, COL9A3, PAPSS1, SGCA, LRRC38, CYRIA, KDM5B, CGB1, CRYBA4, PLCD1, TGFBR2, KAZN, FCMR, SNTA1, IL16, VDR, HNRNPA1L2, PACSIN3, BIN1, PIK3R6, JAML, RAB15, WDR86, DKKL1, SPAG4, FAM131C, SLC16A3, BBC3, CDKN1C, HLA-DRA, PRKCB, PDE9A, ARRB1, RAP1GAP, MPEG1, SFXN3, CRYBB1, TOX2, SMIM24, TSPAN18, ACP5, PSD3, RIN3, PALM, ITPR1, DUSP22, JARID2, GRAP, JUP, GLCCI1, TCL1B, IGFBP4, DIRAS1, SERPINF2, CELSR1, NLGN2, SLC23A2, GRM4, AMN1, ZSWIM6, PPM1L, LHPP, TPP1, UBE2G1, YPEL5, STAC3, PPM1H, MADCAM1, PTPRS, POFUT4, S100A6, IRF8, LMO3, SPDYC, PRR36, PLLP, GAPT, CYBB, CYSLTR1, GAL3ST1, KDM3A, FUT8, CYFIP2, CECR2, PCDH9, CNN3, DUSP3, COL5A1, EGR3, CLEC17A, PLA2G2C, CLIP3, HLA-F, PFKFB4, MUC6, CTSH, EEIG2, DDAH2, RASSF4, LY75, IFITM2, ALDH5A1, KCNIP2, FCRL5, CFD, ADAMTSL4, MGAT3, HNRNPA1, LIPG, SCX, SRL, PARVG, RNASE6, RNF122, SAMSN1, BNIP3L, HLA-DQA2, WWC3, MEIS3, MARCKS, PCIF1, DENND2A, CISH, HIVEP3, TGIF2, ZBTB42, EGR2, SPOCK2, PTPRN2, S100A4, MCAM, SH3BP5, CDC42EP4, ZNF395, ZBTB32, SYT17, ELL2, PIK3R5, SYTL1, SERPINF1, PLTP, RASGRF1, SERPIND1, STON1, PCED1B, LBH, CD180, SLC39A10, HOXB6, AHNAK, PEAK1, MATK, CD44, SPP1, HFE, FDXR, TUBB6, TUBB4A, HK2, FBLN2, KCNN4, PRKCE, KCNQ2, TRPM4, BAHCC1, KDM6B, ADGRA2, KCNJ12, MMP17, ACVR2B, TXNIP, SNX20, CCNG2, ATP4A, PDPN, EGFL7, TAF8, IGFBP2, HIPK2, FSCN1, FBXO21, GRAPL, ATRN, HLA-DMA, SEL1L3, SESN3, NFATC2, NAV2, RHOBTB1, ARHGEF4, VASH1, CD5, NHERF2, RAB3IL1, FMNL2, EPHB2, PNMA2, MAP3K8, LGMN, TIMP2, ZCCHC12, DUSP26, MSI1, SERPINB6, AEBP1, SNX29, PDZD2, PREX1, S100A10, XYLT1, TUBB2A, FBXO2, KPTN, BAIAP3, ACTR3C, PRF1, MAP3K1, CRIM1, RHOBTB3, TFF3, CIDEB, EPB41L1, ANKRD65, LRRC75B, ROBO2, FLT1, KLF13, B4GALNT4, CDC42BPB, CTIF

Column: NIHMS1684392-supplement-6.csv--Unnamed_55
Caption: activity was dependent on CDK9 were upregulated in IR MCL (Figures 3A and S3A; **Table S5**)
Genes (377): PTPN6, TRAF4, ICAM1, PLA2G2C, RIN3, FRK, SPIC, C1QB, YPEL4, ZNF267, FNIP1, SLCO5A1, RHBDF1, AP1S3, ALDOC, MSMO1, POPDC3, ITGB2, SLC2A5, IGF2, TPSB2, EFNA3, RSPH1, LCP2, INO80D, ADA, MS4A7, ENO3, EPSTI1, ERVV-2, CYSTM1, CACNA1H, PHF19, IL15RA, TMEM244, FDPS, BHLHE41, TRPM2, NKAIN2, SPHK1, SYNPO, CD48, EGFL7, ELF3, PLEK, WDR81, PAGE5, ENPP2, CD22, RGS13, ST7, GNA15, SEC61A2, ALDH1L2, IL4I1, TP63, PIR, PDLIM2, ABHD4, ERO1B, RAMP2, RILPL2, TYROBP, SEMA6B, FUT1, HSP90B1, RAP1GAP2, GPR153, FUT8, CSF1, LRRC25, CREBRF, MYLIP, MYBPH, SPINT2, CRTC2, KLHL6, APOBR, SDSL, NAT16, TMEM120A, PKIG, CLVS1, MGAT3, CAV1, EBI3, SNAI1, GBP3, PLK3, MT1X, KCNN1, PLD6, CD44, COL1A1, FAAH2, IPCEF1, GEM, IGSF10, RHEX, CD80, IRF5, ADAP1, MMP1, NR1D1, TBXAS1, ASAH1, RGS9, ECH1, CFLAR, CNTNAP4, SRGN, CHCHD6, CLEC2B, RAB29, PIM2, BTBD19, NRROS, PANX2, ZNF165, HHLA2, CACNG6, NPC2, DNASE1L3, ADPRH, HSPA6, TNNI2, CTH, TSHR, CHRNA6, CELSR1, SHISAL2A, IFIH1, ARFGAP1, EMP3, CPNE7, LOXL2, ITGAD, ULBP2, GPNMB, VNN2, SNX18, GPR157, APOL1, INPP5J, NLRP7, ARHGEF25, BCAN, CCL3, APOL6, TMEM154, HLA-DQB2, PLA2G2D, TIAM2, KCNAB2, HOMER3, EMILIN2, COX10, CCL4, VNN1, ADCY3, SLC2A3, EML2, ABHD6, OAS1, GPRC5B, S100A3, SSPN, ADSS1, COLGALT2, SP6, UTS2, BIK, SLCO4A1, TNFRSF14, PLD4, EPB41L4B, IL15, SARDH, RAC3, SEC24A, CALHM6, CREB5, ATN1, BIRC7, HLA-DRB5, TGFBR3, LILRA4, FCRL2, HSD17B14, SYNGR2, MAP3K8, PLA2G4C, BHLHE40, GADD45B, TJP3, LCN10, PHACTR1, OLFM2, PPP1R15A, PRDM1, LGALS9, TNFSF4, SPI1, LILRB4, HBE1, KYAT1, RAB3A, GFI1, CR2, SPACA9, SLC15A3, APOE, SLAMF7, ST14, ADORA2A, SELPLG, SLC37A2, TNFRSF18, MIDEAS, CD180, CCND2, SORBS3, SIRPA, KCNK9, HERPUD1, PNLDC1, FNDC11, MGAT4B, DUSP8, SCAMP5, STAP2, CCR7, DIRAS1, CLEC17A, ADAMDEC1, BCL2A1, EBP, IL23R, CYP51A1, FGD4, DOK5, GPR183, COA6, CAPN2, DMTN, CLEC7A, CXCR5, TNFAIP2, FGF11, RASGRF1, IRAK2, HILPDA, IFI30, IL12RB1, PTPN3, ENO2, CCL3L3, TRABD2A, NFKBIE, APOC1, IGFBP4, HLA-DRB1, RTP4, OLFML2A, KCNN3, TPSD1, RNF208, MT2A, RRAGD, ZNF32, LTB, L1CAM, SH3BP2, KLF6, GRAMD4, HMGCS1, BSPRY, CCL3L1, CD68, FAM194C, RASGRP3, RASGRP4, PTGIR, KLHL24, ADM2, ZNF532, AMPD3, SLC9A1, DDIT3, PIK3R6, SPSB1, TOX2, GALC, BRSK1, CARD6, TSPAN18, PTPRF, EEF2K, SLC12A8, PHOX2B, SRC, FAS, MYEOV, HCK, NEK6, LY96, EFNA2, BATF, MBNL2, TMPRSS6, TSPO, FGF8, MXD1, MYL2, STAT5A, TNS1, SLC19A2, GZMM, ACSS2, WDFY1, SLC43A3, N4BP3, ZNF385C, GPR132, LRG1, LAT2, MS4A1, UAP1L1, NECTIN1, SYNGR3, RAMP1, SPINK13, PIK3R5, TMCC3, OAS2, TFEC, NOTUM, TRPV3, NOVA2, MFAP2, TUBGCP3, ACP3, GTF2IRD1, SOCS3, CYB5R2, SRMS, DBNDD2, EXOC3L4, SGK1, MPEG1, CTSD, DUSP9, IL10, ITGAX, DUSP3, PRTN3, B3GNT7, DNASE2, PIK3IP1, HSPA5, SH2D3C, NCF2, SULF2, TMEM255A, CTSH, KLHL30, TRIP6, DOC2A, RGS1, MAPK3, DKKL1, NIPAL2, C8orf88, WNT10B, MYOCD, FBXL13, SPAG4

Column: NIHMS1684392-supplement-6.csv--Unnamed_76
Caption: activity was dependent on CDK9 were upregulated in IR MCL (Figures 3A and S3A; **Table S5**)
Genes (468): BLNK, CHST3, KREMEN2, SIRPA, CSF2RB, MS4A1, RHEBL1, IQSEC1, LILRB4, ZC3H12A, SCARA5, B3GNT7, TLR9, C12orf57, PNMT, SLA, F12, WNT10B, TMPRSS3, WDR86, CCRL2, ZBTB38, GRAP, AIFM3, ZYX, HOXB6, IL2RG, SIPA1, MICOS10-NBL1, GRM4, KCNK6, BARX1, LRFN4, KCNN4, TP73, PLLP, ST6GALNAC3, SLC29A4, TRAF4, HCK, TRIM47, FBLN1, RNASE6, TCL1B, AGMAT, CRABP2, IQSEC3, PLA2G2C, HSD11B2, RTN4R, ZBTB32, LMO3, SMO, PAOX, CST7, TRABD2A, PLEKHG1, TASL, HUNK, NFIC, PRKACB, PDE9A, OPLAH, IGFBP4, HIVEP3, HDAC9, RNF157, NEDD9, OCA2, TRIM2, DKKL1, HOMER3, ALDH3B1, SWAP70, COL5A1, SH2D2A, FSD1, RAMP1, TNFRSF13B, FXYD4, MUC6, GAS7, PDPN, KLHDC8B, ARHGEF10L, JAML, UPK3A, ARHGAP25, CISH, CDHR3, MADCAM1, FGD2, RAB17, SLC12A3, ACP5, CGB2, UMODL1, NPEPL1, NFKBIA, PPP1R1B, FAM171A1, WNT5A, RNF175, SRMS, BATF2, ZNF296, ROBO2, NFATC2, TNS3, STAT6, CASP4, CELSR1, RIPK3, GPRC5C, FBXO2, B4GALNT4, TRIM72, NLRP6, FMOD, SPINT1, SCRN2, SPP1, RASL10B, IER2, LOXL4, SYT17, HMOX1, MGLL, KCNQ2, ATP2A3, EPS8L2, SH3BP5, S100A6, GPR3, SPMIP6, CDC42BPB, ELMO3, CRYBB1, EGR1, PLBD1, EGR2, CARD16, OSCAR, TLR7, RHEX, BBOX1, SPATA20, SRL, RASGRP1, CAMK2B, CXCL16, ANKRD65, UTS2R, TMEM156, SPDYC, AMN, PLEK, EGFL7, LIPG, AHRR, GM2A, P2RY10, NOL4, P2RX1, PDZD2, VAV1, FKBP1B, PSTPIP1, LCP2, SLC39A9, APBB1, SERPIND1, NOS3, HFE, SYNGR1, GAL3ST1, CLEC17A, PTPRCAP, CRYBA4, SNX9, ZHX2, SHISA3, KCNK7, TNC, UBA7, RHOBTB1, PCSK6, TMEM54, CCDC154, DOCK8, ALDH5A1, CD7, PARVB, SLC7A7, NPM2, VPS35L, HSPG2, CCM2L, CALHM6, TMEM102, SLC12A8, HOXA10, AFF3, MGAT3, TBX15, ZNF358, TSKS, PRR36, MAP3K8, PRXL2C, OLFM2, CLEC4A, PSMB10, SCX, TRAF3IP3, ABCA6, DNPH1, DPEP1, CLDN23, AEBP1, FLT1, BATF3, ZNF385C, CD5, NFKBID, TBXAS1, SSH3, MACROD1, PHACTR1, NFKBIE, FOLR2, EVPLL, CHDH, LAX1, CARD9, FBXO6, IRF8, TEAD2, ADPRHL1, IFI35, GALNT14, PCED1B, HLA-DQA2, ACTN1, COL4A2, CD83, LILRA2, RTP4, PLA2G2D, PSD3, SERPINF2, ZNF618, ARHGEF4, CYBB, GSAP, SLC26A11, PACSIN3, GLYATL2, FCMR, LHFPL2, PROC, FAH, RENBP, PARVG, CASP1, SYTL1, TUBA8, CSTA, SOX18, RASSF6, CXCR5, GPX7, PTPN6, ENDOG, NEU4, AGRP, IL16, MZT2A, PARP15, NFKB2, ADPRH, P2RX7, EVPL, ARHGAP4, COPZ2, IL24, KCNJ12, FAM131C, SNAI1, LBX2, IFITM2, KDM4B, IRF5, CHI3L2, IL12A, CCL5, CAV1, CD8B2, GAPT, ATXN7L1, SLC16A6, ADGRG1, CETP, GBP3, TGFBR3L, CSF1, ESR2, QTRT1, ACY1, CD180, CEACAM1, FCGR2B, APOBEC2, IL32, HLA-DRA, SH3TC1, RAB3IL1, CFLAR, HSD3B7, SLC12A7, LAG3, TFR2, HOMER2, TXNDC11, BHLHE41, CORO1A, DTX3, LDLRAD2, PIGR, FDXR, PYHIN1, NHERF2, TFEC, GDF15, COL9A3, GNA15, PTPRF, PLCB4, TFF3, ADGRG5, SDC1, LSP1, REPIN1, TSPAN11, RASGRF1, CCDC85B, ADM, LAIR1, RNF144B, ASPNAT, CHL1, RIN3, ATG9B, ADAP1, CYSLTR1, WNT6, GPR183, EPCIP, MATK, TLR2, NINJ2, LPAR5, NOD2, AOAH, RNGTT, NIPAL4, GNB3, PTPRN2, SNX20, TRPM4, RAB42, SASH3, PNOC, BSPRY, UNC13D, LYL1, MSI1, CPLX1, GAL3ST2, BACE2, LRP1, KIRREL2, DIRAS1, CYP27B1, ARHGAP9, PDIA2, FBLN2, RAC3, CFD, EGR3, AMPD3, GGT1, APOC2, DENND2D, TCEA3, CPT1A, SAMSN1, TYROBP, RTP5, SERPINF1, SKAP1, KYNU, BATF, RNF212, ZAP70, S100A13, CYB561, EPB41L1, IFITM3, ESPNL, NIBAN3, HTRA3, ARRB1, PHLDA3, PIR, SLC4A11, SGCA, TSPAN18, CTSH, PILRA, ENPP2, FCRL5, UPP1, CD44, RAP1GAP, JUNB, NICOL1, TUBA4A, RHOU, OAS3, FADS2, ADAT3, BIN1, ANTXR2, GIMAP8, LAMA2, NEUROG3, PTGER4, GLIPR1, RILP, MAP3K6, HIVEP1, BAHCC1, SEL1L3, MFAP4, FOXA3, LTBP4, SHISAL2A, PIK3R5, KLHDC7B, NAALADL1, ATOH8, GPM6A, SYTL3, CAPN1, MPPED2, PIK3R6, APOL3, STAC3, S100A4, MPEG1, ADAM28, CASP10, CCR7, ARMH1, LRRC32, DUSP9, KIFC3

Column: NIHMS1684392-supplement-3.csv--Table_S2_RNA-seq_and_ABPP_kinase_integration
Caption: positive correlation between gene transcript changes and kinase alterations in IR cells (Figure S1C; **Table S2**)
Genes (59): MARK4, OXSR1, PLK1, OBSCN, CDK1, CDK2, CDK7, CHEK1, TP53RK, AKT2, BRAF, CDK9, MASTL, CSK, ROCK1, BTK, SLK, SGK3, TBK1, SMG1, NEK9, PDPK1, TLK2, STK4, NEK1, WNK1, STK3, AURKA, PRKDC, ATR, SRPK1, TYRO3, SNRK, MARK2, STK24, INSR, STK11, IRAK4, MAP3K20, CDK16, MLKL, STK38, ERN1, CDK5, SIK3, STK10, AKT1, ULK3, PAN3, ATM, CDK19, MARK3, STK25, NEK7, CDK14, FER, NEK3, GSK3B, ILK

Column: NIHMS1684392-supplement-3.csv--Unnamed_22
Caption: positive correlation between gene transcript changes and kinase alterations in IR cells (Figure S1C; **Table S2**)
Genes (150): WNK1, CDK18, TAOK3, SRC, PRKX, EEF2K, SRPK1, CSNK1G2, CDK9, ILK, CDK4, CDK14, SGK3, MAPK12, PIK3CG, CDK5, MELK, STK33, OXSR1, CDK2, RPS6KA3, CHEK1, MAP2K1, ABL2, PRP4K, PHKG2, MAP4K2, VRK1, MAP3K2, TP53RK, PLK1, STK24, LCK, MAP2K3, NEK8, MAP2K2, MAP4K3, MAPK14, MAP4K4, NEK2, GRK2, STK3, EIF2AK4, SLK, IKBKE, IRAK4, MAPK11, STK4, MAP2K6, MAP4K5, MAPK1, JAK1, FES, PAK2, WEE1, LATS1, PRKCI, NEK4, MASTL, CDK17, MAST3, MTOR, MKNK2, BCKDK, CAMKK2, RPS6KC1, CSNK1G3, CSNK1A1, BTK, STK25, CSK, STK38L, STK11, TLK1, TBK1, IKBKB, NEK7, CSNK1E, MAP3K12, RPS6KA5, JAK3, ULK3, PRKAA1, MAST2, MAPK8, TLK2, TNK2, PRKDC, STRADA, RPS6KB2, CDK1, CHEK2, PRKD3, PKN1, ATR, CDK19, CAMK1D, LYN, EIF2AK2, NEK9, MARK3, ZAP70, NEK1, STK10, EIF2AK3, CDK11B, RPS6KA1, CAMK2G, CSNK2A2, BRAF, RPS6KB1, CHUK, ATM, SYK, CDK13, EPHA3, RIPK3, MAP2K4, NEK3, PDPK1, NUAK2, CAMK2D, ROCK1, HCK, CDK7, ROCK2, GSK3B, PRKD2, CSNK2A1, MAP4K1, EIF2AK1, MARK2, MAP2K7, PAN3, AURKA, EPHB2, MAP3K4, PRKCD, STK38, MAP3K11, FER, GSK3A, GRK6, MAP3K1, STK26, ERN1, TAOK2, SRPK2, MAP3K7, MLKL

Column: NIHMS1684392-supplement-3.csv--Unnamed_23
Caption: positive correlation between gene transcript changes and kinase alterations in IR cells (Figure S1C; **Table S2**)
Genes (95): ROCK1, STK26, MARK3, JAK3, MTOR, STK24, NEK7, LYN, PKN1, LCK, EPHA3, STK25, STK33, TNK2, MELK, PLK1, ATR, STK10, MASTL, CDK9, CDK1, CHUK, ZAP70, MAST3, CDK14, NEK8, EPHB2, TAOK2, ERN1, BTK, STK38, CHEK1, TBK1, NEK1, ITGAM, TLK2, MARK2, RIPK3, ABL2, PRKX, SRPK1, FER, PRKDC, TAOK3, VRK1, BRAF, WEE1, CDK17, NEK3, IKBKB, CDK5, PHKG2, CDK7, STK3, GSK3A, MKNK2, GSK3B, PAK2, ILK, AURKA, ROCK2, CDK2, SRC, MLKL, NEK2, TLK1, CDK4, FES, PDPK1, WNK1, NUAK2, SGK3, SRPK2, CSK, MAST2, CDK19, JAK1, IRAK4, NEK9, CDK13, IKBKE, CHEK2, CDK18, NEK4, OXSR1, LATS1, TP53RK, PAN3, SLK, HCK, ULK3, GRK6, STK4, STK11, ATM

Column: NIHMS1684392-supplement-2.csv--Table_S1_TPM_of_common_differential_expressed_genes_in_Jeko-1_and_SP49_IR_vs_Sen_cells
Caption: and Genomes (KEGG) pathway and Gene Ontology (GO) term (molecular function) analyses through Enrichr (**Table S1**)
Genes (1367): LYN, COA1, UROS, TNFRSF1B, DERL1, RABAC1, TMEM63B, NFIC, TFDP2, SLC2A3, CLDN12, POMZP3, CDIP1, ISY1-RAB43, ZNF616, SPAG7, TARS1, URB2, CHCHD2, NOL3, GPI, TP63, ARHGEF40, YIPF5, AIP, ZNF175, SKA1, NRARP, BMP2K, RAMAC, LRRC14, CD2AP, CSTPP1, CROT, C3orf38, AAMP, SEL1L3, TMEM184C, FAM89B, GINM1, RPL3, SMG9, CD151, SHMT1, RILPL2, PLEKHO1, HLA-A, NFKBIE, SAAL1, RPL17, YTHDC2, CEP70, SETD7, ZNF254, GTF3C1, PWP1, KLF6, MOV10, HDAC5, OTUB1, EPM2A, KLHL30, ZFP82, MPHOSPH6, CCDC112, EBNA1BP2, ZNF496, ST6GALNAC6, NEDD9, HDAC7, INCENP, PHF6, SLC25A5, ICAM2, DIP2C, GNAI3, SH3KBP1, HPF1, FKBP4, EAF1, MARK3, RRAGC, EIF3M, ADA, PPIF, KIAA2013, PSMD10, EEF2K, SLC25A33, RAPGEF2, KDSR, PTMA, ARFGAP1, SLMAP, GNPDA1, ARL6IP5, PRCP, PHACTR1, DCP1A, SNX12, GCSAM, RAD51B, RASSF2, DRAM2, VKORC1L1, SGCB, RBM42, TFB2M, TRIM59, RAB11FIP4, GSTM4, RUFY1, DNAJC2, UBE2Q2, GORASP2, EIF2AK1, DCAF15, JAK3, STK38, ZFYVE1, KCNN1, PRPS1, PRMT3, IRF4, KLC1, TOP2A, TMEM192, AMBRA1, CCNB1, CAPRIN1, APP, CDC42SE2, MAPK1IP1L, SYMPK, BACC1, ZMYM5, JOSD1, BHLHE40, CBX1, ZNF710, RIOK1, AHSA1, TRPM4, PASK, RAC3, WDR17, MOB3A, ATP6V1E1, GSTP1, RPL37A, RPL10, DYM, PARD3, FADS2, TRAPPC11, PKIG, MAP3K8, SINHCAF, SLC35D4, SLCO3A1, ATG16L2, ZNF217, RNF145, RIMOC1, RBSN, USP22, ARL2, MLH1, MOAP1, DTX3L, SLC39A6, TRIM24, CBLB, TTC1, PPM1D, S100A4, AKIP1, GSTCD, AKR1B1, RAD51AP1, OXNAD1, API5, MTHFD1L, SPOUT1, SMIM15, PSMG1, HPS5, SRGN, TM9SF4, PI4K2B, ACAD9, HMG20B, ITFG1, PDE4DIP, CDYL, WDR7, TFE3, ELL3, ACAT1, WDR70, SP140L, LSM3, ZMIZ1, TKT, CAMSAP3, PIGY, KIAA1549, MCTS1, RAP1A, USP38, CYBB, GPX4, ATXN7L3, FAR1, RBMX, PDXDC1, CNST, SLCO4A1, DHX15, LSM6, KPNA3, WARS1, ZBTB25, PEX16, ZBTB17, ANKRD34A, GPR183, GAPDH, ZNF236, FRG1, PPP3R1, MRGBP, UFD1, C11orf58, TRIM21, ZC4H2, BTN3A1, RNASET2, SRM, CHAF1B, ARL4A, SNAPIN, PTPN1, NSUN2, SUCLG2, PLPBP, GDPD5, ATG7, JCHAIN, CTSZ, AGTRAP, ATP5MJ, TMUB2, HERPUD1, TBPL1, NOP16, PARP15, ZCCHC7, ZCCHC9, TMEM62, STX2, PNOC, PCBD1, RPS6KA2, ARHGAP24, PIAS1, EIF2AK4, PARP1, DNAJC19, HIVEP1, STK26, MCL1, INO80E, ZNF669, MAPKAPK5, RANBP10, TIFA, ANAPC16, TMEM201, PLEKHA3, MRPL24, AGO4, CHORDC1, DCLRE1C, MYH11, CHMP7, COX20, TUBB3, ZNF251, HGH1, NT5C3B, COMMD9, TOLLIP, BARD1, RNF141, TADA3, RNF121, TIMM23, MVD, VCL, TSPAN4, SBF2, ADH5, SLC26A11, SLC25A4, REL, TIPE1, NFKBIA, ZNF395, C6orf62, RBM22, PPP2R3C, ADAP1, TUBGCP5, ZNF302, FAM53C, VIM, PAIP2, GTF2I, RAB30, VPS53, TBC1D31, PAPOLA, NIPSNAP2, HYCC2, SNX30, MAP3K5, SNAI1, SARAF, ASRGL1, GTF2H1, FARSB, DEK, TMEM119, NLRP2, COL19A1, KDM3A, NFKBIZ, GARRE1, PTP4A2, FOXN3, RPL23, C18orf54, GSK3B, PRNP, MTFR1L, IVD, GMPR2, IL16, ZNF525, ARHGEF6, UCP2, PLP2, CD1D, CNOT10, ADGRB2, EXOSC4, DGKQ, SLC39A9, PLEK, ALKBH5, FASN, RITA1, AURKB, RARA, ESYT2, RPL10A, TFB1M, CCR7, SKIL, PSEN2, PATZ1, SUCLG1, ANGPTL6, IFNGR1, OPN3, PARP11, CTSD, CCPG1, INTS10, RPS26, KLF8, LRRC8D, SNX6, LGALS9, CPT1A, RNASEH2B, MAP3K9, INHBE, AAGAB, ABHD8, ZC3H12A, TPCN1, RPS8, TIMM50, ELL2, PTPN6, RFK, SLC20A2, GMFB, ITM2B, CRY2, PPP2CB, EEF1AKMT4, SETDB2-PHF11, SGTB, LCLAT1, YIPF4, IFT27, SHARPIN, HFE, CD38, STK11IP, PPIB, NPEPPS, HPS1, SLC1A5, FGFR1, PRDM15, BAG1, GTPBP4, EMC3, REEP3, ATF2, SACM1L, TSTD1, CRELD1, TBKBP1, MRPL9, KHDC1, LDHA, ALDH18A1, GNL1, ZBTB46, S100A11, TAF4B, UBE3D, TAF2, ZKSCAN8, CENPA, UGDH, HIGD1A, CHLSN, FBXL6, MBTPS1, FMNL3, GNB2, DIAPH2, AK4, GM2A, ARHGAP19, SPHK1, KCNQ5, MRPL44, TOGARAM1, IKZF3, HMMR, SEC13, TENT2, NLGN2, FBH1, GSKIP, PARVB, CTSB, GGT7, CIB1, URGCP, CCDC74A, TOMM5, MAP3K21, NSMCE2, HAUS8, STYXL1, VAV1, BID, BRD3OS, DDB2, ANAPC15, RPE, TPI1, RPS27, ABRACL, CTNNB1, DYNC1LI1, EIF3H, ARMC5, JAGN1, CSNK1G3, TMEM87A, PSAT1, RBM17, PUM3, CD83, GPBP1, CD84, RTF2, PPME1, FOXK2, RABGAP1, HSDL2, SWAP70, AURKA, NFATC2, RBFA, SLC38A2, HPCAL1, PKIA, PAQR7, CDK2AP1, RNF38, MBIP, NCK2, GTF3C3, AARS1, MED13L, SERGEF, SLC16A3, PDHB, HILPDA, SH3BP2, ALPK1, LARP7, ZNF394, DLD, HOMER1, MANF, SH2B2, STRBP, TOP1MT, ATF6B, NGRN, CCDC12, PSMD9, PPP4R2, PTPN9, TOX2, IQSEC1, IRF2, WTAP, RTN4IP1, TRMT2B, MTFR2, MAPK9, GRSF1, TPD52L2, LGALS3BP, MCM2, NEK3, SERPINB9, CCDC92, AHCTF1, IGF1R, WIPF1, CARS1, SPA17, PPP3CA, HSPD1, MRFAP1L1, CFLAR, STARD5, RELB, TM7SF2, CD72, ACSL5, TMEM50A, ITCH, LEMD2, STK25, FGF11, TNFAIP3, ATP1B1, DENR, ANGEL2, ACADM, SHPK, SETDB2, POLQ, HERPUD2, DNAJA1, TCEA1, ZNF34, RNF4, LPCAT1, KIF18A, LPCAT4, OPTN, ZDHHC21, VRK2, NUDT16, ZRANB2, MAP3K2, REC8, CRAMP1, DMTF1, COL27A1, SYT11, NT5DC1, IFNAR2, SIGLEC10, HLA-E, TRIM13, P2RY10, FLI1, TCAF2, USP48, CDK14, ATP6V0A1, S100A13, IPO7, ZNF680, ERICH1, GDE1, TSG101, ZNF839, PGM2, NUDT5, BNIP3L, PARP6, RBM34, ZNF670, UBA6, MSANTD3, MRPS31, STT3B, HAUS4, SLC35B2, ITGAL, ZNF362, RPL27A, RASSF4, PLEKHG4B, SLC35A5, PIAS2, CTSC, NUP210, FDFT1, RPL36A, ZNF408, ME2, MDK, MPP1, KLF9, ARF6, ANKRD10, GOLGA6L9, AGTPBP1, UCHL3, FANCE, SNX25, ARFGAP2, ANKRD39, POLR2E, PSMC3, RGL1, CXorf38, RCAN1, ACAP3, RBM15, EHD1, FAM53B, ABI3, ATRAID, TAF6, NDUFB10, ECHDC1, SEC22C, HUS1, RDH13, CD81, LRPPRC, CAPZA1, MAP2K2, PRR29, KLHL28, YBX3, FKBP11, FLCN, ATG13, DDX50, ZNF138, WNT10A, TESK1, IER3IP1, LARS2, UBE2D4, BCL2L1, DSTN, PRICKLE3, DCAF5, INPP5D, CMTM6, ABHD17C, LSM14A, TSPAN17, OGFRL1, CYLD, NRBF2, ATAD2, LAMTOR1, SS18L2, IL2RG, PCCB, TNFRSF13B, ID2, DOT1L, CIRSR, QSOX1, GGACT, EGLN1, CASP7, MPP2, EEIG2, CSRP1, LSS, AIDA, ARHGAP1, UBE2C, ALKBH2, NUB1, MTSS1, TUBB6, HECTD3, OSBP, SSR1, PCLAF, CLPB, ZNHIT6, TMEM65, TOMM7, POLR2A, KREMEN1, PKHD1L1, HAGH, RCSD1, RPA1, ZDHHC9, SOS2, MTMR1, SLC38A1, HIP1, SIPA1, TMED10, LTA4H, RAD21, MPZL1, VCF2, INSIG2, SLC35F2, ARHGEF7, FES, RIPOR2, SLU7, MAGT1, DDIT3, MAP1S, PTPN23, DIPK1B, PREX1, GTF2E1, GANAB, GALNT6, SRSF4, MICU1, TMEM154, NBPF14, KDM2B, NUDT19, ARHGAP25, MTMR10, MPI, AFG3L2, SCCPDH, GFUS, RNF113A, HSPA13, PDE12, SGO1, CDCA5, RPS12, PSMB1, SLC23A2, BLOC1S6, MYG1, CD63, PITPNM1, WDR81, ABCB10, DESI2, ELP3, ACER3, RAB6A, GIN1, FANCM, ARF3, MIIP, ARHGAP31, INSR, WHAMM, ANXA5, SPPL3, SMIM14, SLC2A6, PACSIN1, POLL, C21orf91, PSMD1, EXOSC10, SLC37A2, PPP2R5E, MARCKS, RPL35, GNAZ, STYX, DNAJB2, MAD2L1, ELOVL6, AVEN, SQLE, IRF5, PPP1R16A, GLOD4, SSR4, LRRC57, ATP5F1A, HMGB1, CUL1, PSMG3, MKRN1, MFN2, MYO1C, UBE4B, FOXP1, RPS6, SEL1L, PPP1R9B, ZBED8L, RASA2, SP140, POLD2, RPSA, ZBTB2, ITPKB, UIMC1, NOVA2, LRTOMT, QSER1, MACF1, ADSS2, VPS25, SERINC5, DOK3, DROSHA, PIGN, ADA2, CUL3, AMPD3, PLEKHM3, CLSTN1, ITPK1, COPS7B, INTS12, MAP4, ARID3B, GFI1, LSM12, IFNGR2, ZFP1, VPS37C, RIPOR1, TMEM165, LAPTM5, CPSF4, ACSS2, CPNE3, MAFG, GADD45A, MSANTD3-TMEFF1, PHYKPL, ACSL3, GTF2IRD2, EAF2, INO80D, C18orf21, SYNJ2BP, GRB2, FKTN, ZSWIM4, SLC46A3, FITM2, UBE2H, SUGT1, CLIC4, MTMR9, CCDC88A, NFKB2, MAD1L1, NUP58, EEF1D, MRPS21, RCHY1, PPA2, ITGA3, KCNAB2, PPT2, ZNF689, TRIM28, ENOSF1, USP53, MTERF4, SARDH, DAZAP1, RPL6, HES6, CRTC1, VAMP8, ARAP1, MED30, UBA2, CLCN3, KIAA0040, ERAL1, PTGR3, RAB5A, SLC3A2, RPS3, JUNB, ATP13A1, PAAF1, MOSPD2, NUAK2, RPL39, LRRC23, GLB1, NOPCHAP1, CTNNA1, PPP2R5C, ATF1, PGP, SAT1, TRAF4, FBXW7, AKNA, C6orf120, PEDS1, OXSR1, PRKCD, ZNF416, ATP6V1D, SEMA7A, ST6GAL1, PITPNC1, ZBED5, ARG2, MADD, ATXN10, ORC5, TRIM38, CEP43, ELP4, JPT1, NAT10, SLC38A9, PRDX4, ZFPL1, GPATCH11, CDC6, GGCT, PGM1, MGLL, SPMIP4, BATF, TRPS1, TMEM43, FAM110A, HSD17B12, CCNF, NPRL3, CALM1, YIF1A, LRRFIP1, P4HA1, TIMM17B, POU2F2, ESYT1, LEF1, MAN1A1, ISCA2, FAM234A, MFSD6, PIP4K2B, ARHGDIB, KBTBD4, NDUFS3, MTREX, CWC27, MTCH2, RHOQ, S100PBP, CCDC6, PRADC1, FAM167A, LASP1, IMP4, ZFHX3, CKAP2L, SMAD2, TFRC, MRPS35, RBBP8, TMEM41B, RAB5B, ZHX1, INIP, NDUFV1, GLRX5, RPS18, RABEPK, DLST, TMEM131, DTYMK, TRIM32, TCP1, SIGMAR1, NSUN4, EIF1B, GBP4, GPC1, IFI35, ATF5, HROB, PDGFA, RPL22, TBC1D25, PRDX3, PLXNA1, SRD5A1, CAPN1, HACD3, HDAC4, CHD3, MEST, NEO1, C7orf25, MLLT11, GNA11, FIS1, RPSA2, HOMER3, BTG1, PPP1R7, BCR, YARS1, FCF1, TICAM1, TCEA2, HSPA9, UBIAD1, CXCR5, COMMD2, ZDHHC4, CDKN1B, SEMA4B, ANAPC5, IGSF8, MLF2, AIFM1, YTHDF1, TAX1BP1, HCLS1, AGO1, MECR, SPATC1L, NFE2L1, MRPS10, MTRFR, KLLN, MAGED2, DNPEP, SIMC1, CAT, PEX3, LSM14B, STK38L, PMPCB, TMEM101, ANP32E, HMGB2, CTR9, LMO4, SLC37A4, BLK, NFKBID, PSME1, RCC1, BAIAP2, HVCN1, CDK2AP2, TTI2, MFNG, RAB11FIP2, FUT8, BUD23, SGPP1, SETD5, RGMB, ANKRD12, NUMB, DCTN5, PSMA6, FAM91A1, FIP1L1, UTP6, PRDX5, CYRIA, CNPPD1, ANKZF1, PRPF8, MFAP3, TBC1D32, RP9, FERMT3, TAF1D, OXA1L, KSR1, CUL7, GTF2F2, TWSG1, MVB12B, SUMF2, TAOK3, TRIM5, COPG2, ALDOA, ZNF706, RTN4, FCHO1, DPY19L3, CASP3, PIP5K1B, SP110, PHF2, MIA3, DTD2, GABPB1, ADAM22, ENTPD1, MRPL21, ENO1, MS4A1, BCL3, ARHGEF18, RPS17, SDHA, PICALM, KIF4A, DPY19L1, USP9X, PIM2, KATNAL2, B3GALT6, SFXN4, HCK, ZNF780A, STK10, CRELD2, TALDO1, INPP5J, CFAP119, CD40, APOL2, IKZF1, SGSH, PLEKHA2, ANKRD44, PRKCSH, PLPPR2, IAH1, FH, MCCC2, ITGB1BP1, IL27RA, CRYBG3, RNF20, PLK1, DDAH2, AIMP1, SLC35C1, RACK1, GART, ZNF654, ODAD3, GAS7, MARCKSL1, HNRNPA2B1, B3GALNT2, UBB, SPRED1, MEMO1, SNN, NR2C2AP, PLK3, ZNF850, THOC3, ANXA7, EXO1, SHROOM1, RHOBTB3, CCT6A, PLA2G15, TXNL4A, MCTP1, CCND3, WDR12, DUSP3, XRRA1, FAM220A, RAD23B, LAMTOR3, MRPL11, CARD19, SLC7A5, GLA, METTL15, PRORP, TTC7A, RAB1B, FBXO3, PLCG2, PKM, TBL1XR1, CASP10, HGSNAT, WNT5B, TANGO2, RAB27A, ZNF25, NGLY1, PFKFB4, ENTPD4, HMGN3, PSMC6, UQCRC2, DSE, ARL8B, RNF185, SCPEP1, SLC35E3, BRD3, AHNAK, LHFPL2, BAZ2A, LMNB2, ACAD8, CERT1, MAP3K11, RFXANK, LBR, ORC1, NRN1, DOCK10, RPS6KA1, CLIP1, RER1, PRKCG, TRIP10, FADD, TSEN15, RALGAPA1, ING1, IRS1, PSMC2, TARBP1, EIF5, CTDSP1, TBC1D1, SETD1A, EZR, ARID5B, ESD, ERLIN2, ABCE1, EIF3L, EIF3D, FBXO38, TNFRSF14, SPATA20, SREBF2, RALB, PLRG1, RPL39L, FCRL5, SMAD1, FKBP3, MRPL13, PDHX, IPO11, TRAF5, SYNJ2BP-COX16, PPP1R3F, VDAC2, CSTF1, RPA3, STK39, KIF2C, PLD3, TFG, TMF1, DPCD, HJURP, LRP11, ABR, RSBN1, PLAGL2, EMB, CTSH, TAF7, BACH1, SPI1, PIK3AP1, ABCB9, TYK2, NFXL1, KAT5, MRPL30, DENND5A, GATB, ZFP41, NPM1, CPPED1, RAB5C, COG3, UBE2L6, LANCL2, RMC1, CNOT9, KLHL15, MKNK2, CELF1, NIT1, RIOK3, BMF, GNA12, DDIT4, PPP1R13B, BASP1, INTS15, COMMD6, ACSF2, DNMBP, DIS3, DCP2, BBC3, PBXIP1, COG2, NUP153, TATDN1, NOTCH2, GFOD1, ABHD10, PSMA1, HIVEP3, RHBDD1, DEAF1, HIVEP2, CCND1, CHST14, TSHZ1
